Paper: PMC9706707 (part 19 of 20)
Source: Rummagene, which extracts columns of genes from supplementary tables. Genes are given as human symbols even where the study used another organism, and not in the table's order.

Column: mmc8.xlsx-Sequence_conserved-Human-species_sequence_conserved_top_1000_gene_set
Genes (997): PIANP AHCYL2 USP13 CACNG2 PLP1 KCNG3 ACLY GABPA KLHDC10 DHX40 CCDC6 RGS8 USP46 IK CA8 CUL5 TMEM150C PPM1L ZBTB18 HOXB9 CLP1 PPP2R5A LRRC8C RARG GNPNAT1 LHX8 NR2F1 DCTN4 RALB KPNB1 PAF1 MED31 TRPC5 RALGAPB SSRP1 PFDN6 YIPF4 ZBTB20 POLR2H RAB8A CORO1C LSM8 CUL3 FEN1 FLOT1 PRRX1 MAPK9 UCHL5 YY1 TSN NRF1 UGP2 STAT3 RASSF8 RBMS1 MKLN1 SAR1A TADA3 EGR3 FAF2 ELAVL1 POLR2B U2AF2 KCTD16 DDX23 ARPC5L RBPMS PFDN1 TLE4 WNT11 ETV1 SLC12A5 DIPK1A MIOS RAB14 HAND2 MBNL1 FAR1 LIN52 GABRA1 PCNA RAB30 HOXB6 PIK3C3 KBTBD2 ARHGAP26 LHX1 GAPVD1 TNPO1 ATP2B1 GAS2 MARCHF6 TAF8 BTG1 NFIB DIPK2A EMC3 RAB35 POLR3A PDK2 VPS39 NR4A2 SLC71A1 TMEM50B SPSB1 PSMC2 SCAI MTREX DVL3 AKT2 CRY1 TRPC4AP TMEM39A EFTUD2 NSG1 PDS5A MSANTD2 GLYR1 SCN3B KCTD6 HPCAL1 ACTA2 ZMIZ1 NDST1 SBNO1 SRSF11 STXBP5 MAB21L1 MTURN SLC6A7 FRS2 ARMC8 MAPKAP1 MID1 ATP2A2 OGA LSM4 CCT7 KDELR3 BMPR1B WNT3 ACTR8 PURA FUT8 KLHL2 TAGLN PGM5 MLX C2CD5 RPE65 UBE2Q1 PRKCI DAAM1 DERL1 MTPN USP15 SF3A1 CDC27 MACO1 SLC25A14 TAFA2 DHX8 FIGN KDELR2 NMNAT2 SF3B3 PTBP2 THOC7 RNF121 PSMB3 TBL1XR1 CDC42SE2 GNE ANO4 GGNBP2 MOB3C QKI MAPK1 KLHL3 CLK2 RCC2 OSBPL6 CREBL2 CHMP2A PCBD1 RSRC2 ROMO1 ACTN1 KBTBD8 ESRRB TEAD1 RCOR3 MPP2 ST8SIA2 CPSF3 DDX5 SRGAP3 PPP1R8 YWHAH RAB9B C7orf25 PLPPR1 NOVA1 NF2 GJB1 ILF2 PIP4K2B WDR13 UBE2G2 ACVR1 PPP2R2A FAXC GRK2 RBM39 VPS45 EFNA5 GALNT13 SVOP SIX1 DIP2C DYNC1H1 DIRAS1 PCDH17 ZMAT2 STAG2 UBE2K PSMD1 STK3 WDTC1 KCNK12 FEM1C ERC2 CEPT1 PSMD12 ZMYND11 OTP PUF60 GIPC1 SMARCD2 DPP8 C9orf72 GTPBP1 ELP3 DLX1 SEPHS1 RFC3 COPB1 RAC1 NFIX ARF6 PAK1 SIX2 CDK9 RAP2C HECTD1 SRF ARL5A SZRD1 ADAMTS6 MAP2K6 ONECUT1 TRAPPC4 CNOT8 PAX6 VSTM2L MAX FGF9 FZD2 C1QL4 SUV39H1 RND1 FBXO32 TLN1 CNOT6L PTCHD1 CDK14 POLR3B EIF1B ABI1 SPTBN1 HAT1 MSN OGT ELAVL2 MAP2K4 KIRREL1 MPPED2 SESTD1 LIN7A OSR1 FAM168A RBM26 GRIA1 RABGAP1 NAB2 ARGLU1 SIN3A CHST11 EPHA7 QRICH1 GFOD1 PPP2R5D DHX15 ALDOC RAP2B IGF2BP2 PRPF4 ARMH3 SOX6 POLR3K UCK2 MON2 GRM7 BARHL1 ADGRL2 AP3M2 SNX17 PPP1CA FBXW7 PSMD4 KAT7 GNAO1 STT3B RMND5A SESN3 XPOT TRPC7 CNN1 COPS3 RAB39A PAX2 KCNT2 GPR85 DERL2 UBASH3B ARPC5 ACVR1B MAU2 DCAF12 VSNL1 BTK TTC13 FAM219A SMARCD1 NTN1 RUVBL2 SRSF3 KCNMB4 DOCK4 NR2F6 RASL10B SUPT4H1 TM9SF4 DLX3 CSRP2 SEC23A HDAC3 ZER1 POU4F3 CELF3 TRPC1 THOC3 ABCF3 POLR2I INTS13 KLHL11 SEC22B BNIP2 KPNA3 SPARC YPEL1 AGO4 ASTN1 KPNA1 ING2 PLS3 SNW1 LAPTM4A TRIM8 LRRC4C CLK3 MED11 ASF1A OTUB1 RXRG CORO2B NR2E1 PHF5A IDE TMEM47 PLCXD3 STX5 NLGN3 NAA15 VPS36 LRATD1 DYNLL2 EEF1A2 COPA INTS3 SFXN5 CPEB4 BRINP1 CDC42BPA CLVS2 SST PGGT1B HPCA SHOC2 TAX1BP3 KLHL23 DYRK2 PAK3 DYRK1A VANGL2 ENC1 USP7 DDX46 CTPS1 CHIC2 ATP8B2 SCN8A CDH10 MTF2 TRNAU1AP EIF3L LAMTOR3 FAM78B NBEA ATP6V1C1 CSTF3 LRRTM2 GABRA2 TNPO3 IFT20 UBE2Z PIM1 PSMD11 HYPK RND2 KCNC1 RBM22 FAM199X ISL2 EXOC1 KIF5B VWC2L DDB1 RUNX1T1 ATP6V1A GOLGA7 MEIS2 BMPR1A CCND3 KLHL24 FYN PHF6 ZFP36L1 FEM1B CDH8 PRKAA1 PATZ1 PPP2R3C CACNB3 CSNK2A2 NSF DRG2 FRMD6 SLITRK1 COPS7A GABPB1 PSMC5 RUNX1 RASGEF1B BRPF1 KIF5A LUC7L3 PSMD6 NRAS RHOT1 METTL9 MEOX2 S100A10 AAMP ANKRD17 EMX2 PLEKHF2 H2AZ2 GLRA2 SMAD5 WDR48 GABRG2 CSTF1 CDK2AP2 MSL2 ASB7 GATAD2B PRKAB2 IGF2BP1 PHYHIP ENO2 MIB1 SNAP25 AP1G1 USP24 CLTC CREB1 TRIM3 SOBP TNNC1 PSMD3 STK38L GPM6A SELENOT AKT3 POLR2D ZRANB1 EIF4G2 TLK2 KCNJ3 RAB8B PPTC7 EIF5A2 RBM18 ARFGEF1 PLPP4 SPOPL DNAJC7 CFL2 JMJD6 SRSF1 ACTR1A AKTIP HES1 SNTB2 CACNG3 CKS2 NAPA KCTD10 ST8SIA5 ATP2C1 SEC61A1 GDAP1L1 KAT2A XPO6 EED ANKH RIMKLB NELL2 PDCD10 RAB10 DAZAP1 DES SPTAN1 KCNJ2 AMMECR1 LRRC73 EIF4EBP2 PRKCB MBTD1 PSMB2 ILK EVI5L KCNJ6 ING3 SNRNP40 GLRA1 CTXN2 EIF4E CDH7 RTF1 SLC23A2 MEF2C GTF2H5 PSMA4 RDH10 DNAJB5 DMAP1 TMEFF2 PAX9 SOX10 KCND3 NKX2-2 CAV3 AHCYL1 RNF2 HDGFL3 CMIP TRRAP ATXN7L3 ARL1 PTP4A2 SATB2 HS3ST5 PANK3 CDK5R1 LAMTOR2 PSMD2 SEC62 TMEM170B SF3B1 EXOC5 CDC73 RAB5A UGCG FXR1 KPNA6 TBC1D19 SYT1 SPRYD3 RBBP7 CRABP1 BZW1 CTNNB1 STRIP1 EYA4 DUSP14 SSR3 PROX1 ARMC1 GNAI2 AGO2 KIFAP3 NPR2 HNRNPD AP2S1 FBXO38 KCNJ8 PITX1 ARCN1 CNEP1R1 NFIA RARA PBRM1 DNAJC5 RALGPS2 MTA2 SMAD3 RASGRF1 SGF29 MRAS CNKSR2 TMEM98 PPFIA2 MLLT3 BZW2 ANGPT1 AGFG1 CFAP20 ZNF207 EIF3G PSMA5 TFCP2 OGDH GOLGA7B CYFIP2 VPS35 ARIH2 SEPTIN11 BMP4 ZBTB26 SV2A TGFB2 HOXD10 ARPC3 TAOK1 DHRS3 PITPNB WASHC4 NRBP1 GRIA2 GNAI1 CTDSP1 CPSF2 SMURF1 PRPF8 ATP8A1 RAD21 SEC11A PCMTD1 CACNG7 PIAS1 KCNS2 UPF1 MAEA PHYHIPL CLASP2 NKIRAS2 RBM14 SRGAP1 LIN54 CSDE1 YAF2 CELF1 RNF20 GLRB LHFPL4 POLR2C TFDP2 HMBOX1 RAB3C PTPN11 ASIC1 FBXO11 EDF1 ARRDC3 DAD1 SNRNP25 CABP7 RPS6KA3 MEX3A PRKAA2 TLN2 PPP3CB SAR1B NCKAP1 HNRNPU KCTD9 CNOT1 EPHB3 RDX HIPK1 ATAD1 LRP6 GALNT1 PIAS3 ZBTB1 EHD2 RALA FOXG1 GRM2 PSMD13 DUSP6 CALB1 RAB33A GNAS LPAR1 HOMER1 GGPS1 KLHL20 CNOT2 CTDSPL2 NCBP1 ARK2C JAKMIP2 HPCAL4 KDM1A ZFAND5 WDR82 KLHL15 LEPROTL1 RUVBL1 KCNA2 RAB22A PRPF19 TRIM62 ZDHHC17 TM9SF3 KLHL10 AP3M1 PTPRK CPLX2 G3BP2 ABHD2 UGDH PDS5B NEK7 GIT1 ZC4H2 ANAPC7 DPF1 MSL1 PUM1 PARVA MOSMO PELI1 CAND1 ANKRD46 PUM2 TBX20 CAMK1D LRRC3B LRRC41 GUCY1B1 GPM6B TRAPPC3 FAM76A NEUROD6 RYBP DDX6 GABARAPL1 TBPL1 ST8SIA4 HOXB5 CHMP2B PCGF5 CACNA2D3 YTHDF2 CACNB1 AIDA CNOT9 GALNT18 SNX3 SLIT2 NRARP MEST KLHL28 LIN9 INIP RBBP5 UBTD1 HIKESHI GADD45A WNT5A TRA2B CTCF GMEB1 ARL4A PPP2R5E HAPSTR1 INTS6 PRPF3 TUBGCP4 LHFPL5 PRPF38A CSK GNAI3 IPO13 PAX3 MYL9 CDH11 ABCE1 NAA35 GABARAPL2 PRADC1 GPHN VCL KLF9 GRIK3 YWHAB GTPBP2 SIAH2 PDK3 TMEM263 DESI2 TCF21 TRAPPC13 RAD51 GAS7 SBDS BABAM2 UBLCP1 KCTD4 POMGNT1 HACE1 SLC32A1 MCRS1 VASH2 POLR2F MOB3B TLE3 RIC8B ATP6V1B2 EPHB1 SMC3 PPP1CB TIMP3 DPYSL5 TAF13 NAA20 CNOT7 CBLL1 TADA2A FGF16 GNB4 HNRNPLL XPO7 SEC63 LINGO1 SMAD1 CPSF7 BCL11A CUL2 EPHA4 RTCB FRMD5 KHDRBS1 ISL1 CBLN1 DPYSL2 CSE1L VPS26A ELMO2 PALS1 NCALD TMEM184B ANAPC16 CGGBP1 HDAC2 APH1A DCAF7 SRI PSMA3 GMPS MAFG KIF2A RPRD1B JAZF1 TRIB2 LDB2 EIF3D CISD2 FERMT2 PIP4K2A RUNX2 WNT1 SF3A3 SLC25A28 RAC3 KCNH5 S100A1 GRIK2 ACVR2A CLIC4 MTOR ATG101 MMP16 ARHGAP5 SMG1 SUDS3 PRMT8 PSMC3 TMEM127 PJVK KSR2 CA10 RPRM RIT1 RAB39B KIF5C TRAPPC6B DR1 IPO5 CREBRF RAE1 VPS11 CCNL1 IPO7 ERI3 UHMK1 PGPEP1 TP63 HSPA9 MSI1 CDC40 TOMM40L CDK19 CDK17 GJD2 YEATS4 DIP2B ZNF148 CNNM2 SMNDC1 FGF18 SUPT6H DOK4 MB21D2 ESRRG ALDH1A2 POLR2E TBR1 UBR5 VAMP4 RAB3A ARHGAP35 RORB EXT1 KCTD21 NAPB COPS7B USP34 HMG20A DMC1 COPS4 ACTL6A MAP2K1 TUBG1 PAFAH1B2 DDX41 RALGPS1 TNKS PPP6C MLST8 PHB1 KDM2A GAD1

Column: mmc8.xlsx-Sequence_conserved-Unnamed_1
Genes (998): RABL3 PLCB4 GNB3 RBM39 KCNT2 ABHD13 HAND2 ACTA2 INTS13 LEPROTL1 TP63 PCID2 ITPR2 ARHGDIA RAPGEF4 ATP2A2 ELMO2 PRPF38A EMC3 COPS3 PIP4K2A WAC KIF2A PPP4R3A PHYHIP DYNLRB1 LUC7L3 CAMK1D DSTN ARMH3 RAB6A CELF1 HEATR5B PLCB1 GABPA SEC23B PSMC3 SNRK COPS7B CPLX1 PLAG1 ATP6V0A1 SNAP25 ARFGEF1 GRIA1 MEIS1 CABP7 ATP9A GRIK2 SIX1 DPYSL2 DCTN4 SMARCA5 RNF2 ARL3 GAS2 ARMC8 NRXN1 TLK1 SCAI SEC13 COPG2 ATRNL1 HAPSTR1 CREB5 DNAJC13 SLIT2 WDFY2 ARPC5 SPRYD7 RBM22 PLEKHF2 AGO1 ATP2C1 KICS2 MOB3B SGF29 GRIA2 PRKCI CSRP2 PTBP2 OGT FAM3C USP7 MPPED2 PRKAA2 HERC2 DENND5B LSM8 ABI2 AIDA RORA INPP4A H2AZ2 RPTOR KPNA1 TM9SF3 MAPK14 EHD3 SEPHS1 STK25 MAP2K1 TMEM11 CNOT6 MLST8 CDH10 NR2C2 STRN3 KIFAP3 TAF13 ACTR3 CETN3 LAMTOR2 ARHGAP42 GRIK3 UGDH WDR37 PDS5B LIN7C TRAPPC13 RAB35 CNOT7 SNTG1 IK GALNT1 GNAT2 THOC7 CTR9 KIF1A EDF1 UBE2G2 GLRA1 ABCE1 RAE1 MAP1LC3A UFD1 HDAC3 SPG21 YES1 ZDHHC17 KDELR2 TMEM184B GABARAPL1 PSMD11 DUSP6 EPHB1 HNRNPLL SPSB1 CLIC4 STX1A RAB14 UBR5 CREB1 PRPF8 RAB39B RAB40C GPS1 GUCY1B1 CAB39 OGDH KBTBD2 MID1 SF3B1 BRINP1 CSNK1D KIF5C ZNF207 IKZF5 ARIH2 CNOT10 GOLGA7B YWHAB EML6 TAOK1 ARL4A POLR2E TRA2B SHOC2 CDK19 LSM4 FYN SPTAN1 CORO1C OTP ZNF521 BZW1 AP3M1 HERC1 MIOS KLHL15 SOX5 RPRD1B ATP8A1 ERG ERC1 POU2F1 TMEM185A CDK9 CNOT9 AREL1 SRGAP1 CTPS1 KDM5A EIF3D MEAF6 CUL3 PKNOX1 ALDOC RAB9B GNE MON2 RUNX1T1 PIP4K2B DYNC1I1 CPSF2 ANGPT1 PSMD4 BCL11A STMN2 TNKS2 TNPO1 DHX15 ANKRD28 LRRC3B ARGLU1 ING3 INTS9 WDR48 CRY1 ARNT2 AGO2 SEC63 NCALD ITSN1 PTDSS1 PAX3 EPC1 GNA11 CDK14 RSU1 KCNJ3 DIP2B UBLCP1 KPNA3 PSMC2 ACTN2 MBTD1 UGP2 RAP2A SMARCD1 GNA13 EIF4E TBC1D22B SEC11A VAMP4 UBTD2 PRMT8 DNM1 GFPT1 GMFB CPNE8 GATAD2B GRIA4 GABPB1 MARK3 SVOP EBF2 SRSF1 CCT7 TPH2 BMP5 MIB1 PALS1 CDC27 PCNA FBXO8 SMC3 MAB21L1 TAFA2 LRRN1 MRAS WASHC4 MAPK9 MYL9 KAT7 LRRC4C ATL1 PRKCA DDB1 FRS2 VPS53 EIF1B USP22 SLC9A8 GPR85 INO80D PPP2R5E PTPRK PSMC1 LSM14A KPNB1 KCTD9 CNOT1 PHB1 TUBGCP4 GABRA2 FNBP1L FAM120A SSR2 RAB22A ARHGAP5 GABRG2 EXT2 CNIH3 FAM20B HOOK3 ANKRA2 PPP2R3C ASAP1 KCNH5 ITPR1 HPCAL4 PUM1 GLRB MAX GNAI1 RASGEF1B NCK2 KLHL20 GNB4 OSBPL6 ZNF423 UCHL5 AP2A2 AGO4 QRICH1 PLCXD3 ELAVL2 AKT3 TFCP2 FAM76B PAK1 RALGAPB KCNJ2 RAB9A CLP1 SATB2 DYNLRB2 EPHA3 USP24 HRAS CACNG3 FRY DESI2 CA10 FAF2 FGFR1 ARL5B SEPTIN11 EML5 DOK5 MTREX CLCN3 ACO2 IDH3A DDX1 SEC22B DAZAP1 MBNL1 DCX SIAH2 SIM1 SLC12A5 ERC2 TBR1 OLFM3 ACLY ANKRD50 RAPGEF2 LHX1 TRPC3 RALB SAR1B VPS41 MTPN TRPC7 FMNL2 ANKH PPP6C RIT1 RIMKLB DYNC1I2 CHST11 PCGF5 ARHGDIB SMG1 PSMA5 DOCK7 RDX CDH18 WDR47 PSMD7 ACTL6A GRIN2B NCKAP1 U2SURP JAKMIP2 PIAS2 KLHL32 RAB5A TRIB2 PPFIA2 PDS5A CDC16 GOSR1 PRKCE SMAD3 MYT1L RYR2 MAFG DLG1 NDST1 ATP6V1C1 VPS26B EIF4G2 SIN3A RAB1A PSMC5 METAP1 SEC23A PSMD6 FGF9 KLHL24 INTS11 CYTH3 SLC71A1 ST8SIA4 INTS7 SRC NFIA ACVR2A IGF2BP1 PARP8 PRKAR1A CDC42SE2 ARL1 COPS4 TM9SF4 SLC25A13 NOVA1 HECTD1 KHDRBS2 KIF5B SMURF2 HOXD10 AHCYL1 NUP93 DMC1 PCBD1 EIF3E DTNA KIF3B YAF2 MAD2L2 GMPS RAB7A HDAC2 ATP1A1 PPP6R3 RAB10 ARHGEF7 DCUN1D4 NMNAT2 MEF2C TLK2 EEF1A2 BTBD3 GSK3B MEOX2 DICER1 SNW1 LZIC TIA1 CNR1 IPO9 DERL1 XPOT RUVBL2 WNT7A CHD7 RER1 MSTN MB21D2 FBXL20 DNAJC5 VPS39 EPHB2 NEUROD6 HOMER1 EIPR1 PTPRD SRSF3 CORO2B KCNMA1 ACTC1 PAX5 PANK3 SMURF1 STAG2 TOX PPP2R2A U2AF2 CHMP1A SEPTIN7 LMO1 SPTBN1 SPPL3 ISL1 ANAPC16 DERL2 CSTF1 GFOD1 RAP2C POLR2B TANC2 ERGIC1 TMEM50B AP3M2 EPHA4 PRPF19 FBXL7 PTK2 TFAP2B VCL TMEFF2 SUPT6H TRIP12 CTCF ESRRG PELI2 FGF18 KCNJ6 SSR3 RYBP TBL1XR1 TENM3 ATP6V1A ARF6 RPS6KA2 DNAJC27 NPLOC4 SESTD1 KLHL3 EYA1 NSF ACTR1A CDC73 ZNF652 ENO2 DDX41 GATA3 USP12 SAMM50 DCTN5 IPO7 GNAI3 GTPBP1 XPO6 SRGAP3 GNAO1 TFAP4 TRRAP CACNG2 PELI1 DDX46 TMEM50A ENC1 MTOR NAA20 CNOT6L GJA1 PITPNB CBFB CAND1 LRRTM2 YWHAH RPS6KA3 RAF1 LMX1B RAB31 TMEM47 BRINP3 SH3GL1 FRYL TMEM33 USP46 MAEA ALDH1A2 ARMC1 SCN8A RALA FBXO32 NFYA ETV1 TMEM150C RGS17 SATB1 CACNG5 STXBP5 EXOC1 FAM168A POLR2I PLS3 DRG2 ATG3 ADGRL2 USP34 HMBOX1 RFX3 EXOC5 KPNA4 CCNY PRKCB PAK2 LRRTM3 VWC2L PBRM1 FERMT2 INTS2 KPNA6 STXBP6 DCAF1 NR2F1 PCMT1 ADGRB3 PIP4P2 PRKAB1 PSMA3 CREBL2 ATAD1 RAB30 NXPH1 CNOT8 CPSF3 PDK3 VPS26C GALNT13 MED31 VEZF1 MAP4K4 TLN2 TRAPPC3 DOCK1 PAX2 DNAJC7 RAP1GDS1 FBXO11 PUM2 BAMBI MYO1E CYFIP2 NDEL1 SMAD1 NDRG4 SNX3 NRF1 TRAPPC6B MYO1B EYA4 XPO4 NF2 BCAS3 CCT5 PRPF3 RMND5A DR1 PSMD2 PHB2 EIF5A2 CCDC6 LPAR1 SEC14L1 ABCG1 STK4 GOLGA7 FRMD5 ACTN1 LHX9 VPS26A PYGB NAPB SLC4A4 GABRA1 BRPF1 PHAF1 KLHL14 CYTH1 ADAMTS6 NR2E1 HACE1 APP NRAS DYNC1H1 PLPPR1 MAPK8 YPEL2 TBX20 MAT1A FIGN PRRX1 TEAD1 SLC35A3 DDX6 DIRAS2 RRM1 DCAF7 RAB3A UNC5C RASL10B MAPK10 PPP1CB LAMTOR3 GPAT4 GRM3 TLE3 RTCB PHYHIPL ARCN1 ZC4H2 PDCD10 JMJD6 BZW2 GID8 KCNA2 HS3ST5 EFTUD2 B3GALT2 SIX2 WASHC5 MMP16 XPO7 STAT3 HDAC1 ACACA FUT8 WASL LARGE1 KLHL28 CNIH4 YPEL1 RAC1 PRPF6 RBBP7 RXRA PROX1 BDNF PAX6 YEATS4 TSPAN12 KCTD10 VPS35 NR4A2 ZFAND5 TRPC1 PID1 WIPI2 STT3A SLCO3A1 FOXP1 PTPN11 RAB3C CNOT2 PTCHD1 ITGB1BP1 ARRDC3 HYPK SF3B3 UBE3A POLR3A SOCS5 NAA15 ANKRD46 KSR2 CPLX2 ANAPC7 NAA35 NR5A2 YIPF4 USP3 KCTD6 PHF5A NEK7 WNT3 FKBP1B TBPL1 SF3A1 QKI MACO1 PI4KA GPM6A SCAMP1 NRXN3 FBN2 CFAP20 DIP2C FEM1B CRABP1 EPC2 UGCG TRNAU1AP JDP2 PTP4A3 POLR3B SCFD1 GAD1 HIPK2 PRPSAP1 CPEB4 DYRK1A MBTPS1 PCMTD1 PIAS1 TAX1BP3 CASK ABI1 SLC23A2 TPST1 HSPA9 GPHN PIK3C3 UBL7 CLTC SF3A3 KCND3 SMNDC1 GLYR1 CHMP2B GRM7 SMARCB1 GRK3 EED GAPVD1 SEC61A1 SLC32A1 RAC3 CLCN6 ASF1A BRAF RORB SPOPL CFL2 CBLN1 COPB1 RHOU PTPRM ELAVL1 TLE4 BTRC PAIP2 COPG1 EIF3L DDX23 GFPT2 TRIM23 RALGPS2 GRIK4 RAB2A SLC6A1 ZMAT2 SMAD5 SRSF11 DOCK4 GABRB2 KIF3A CDK17 AP1M1 UPF1 DENND5A LDB1 PRKAA1 CSE1L UCK2 MARCHF6 CTNNB1 LDB2 NPAS3 MAP2K4 SNX13 NFIB NAMPT PSMD1 MED23 POLR2F CUL2 CHIC2 PPFIA1 MYCBP2 PPP3CB TIAL1 KLHL2 CLCN4 CTNNBL1 CSK ZBTB18 MARK1 ATP6V0D1 CACHD1 MSI1 STK38L TLE1 TBC1D19 AP1G1 STK26 PPP3CA NOL4 USP15 BABAM2 TADA2A CERT1 EML1 CSTF3 NALCN PPP2R5A CDH7 ZBTB44 SMARCA2 MED18 CISD2 ATG101 PPARG PSMD13 CAB39L CLASP1 PAK3 POLR2C RBFOX3 MKLN1 SEC62 SAR1A RBBP5 MSN HPCA DYNLL2 INTS14 BMPR1B RBPMS TFAP2A TRIO FZD4 JAZF1 ZMYND11 ARPC3 WDFY3 ROMO1 CLVS2 WDR82 BMPR1A EBF3 RBM26 UPF2 PSMA4 ATP2B1 ABR MAU2 PSMB3 RARA RAD21 STK3 NBEA SNRNP40 ANKRD17 KLHL18 LIN9 COPA TSHZ3 PLP1 FXR1 SS18 CDK6 ZMIZ1 SUFU PTPN4 EZH1 PSMD12 RBM18 CRNKL1 SNX27 ZRANB1 STXBP1 RAB8A EPHA7 RUVBL1 DOCK3 TTLL1 RABGAP1 NMT2 G3BP2 BIRC6

Column: mmc8.xlsx-Sequence_conserved-Unnamed_2
Genes (998): BCL11A RAB14 RBM39 STK38L ISL2 CNOT9 ENSA KCNH5 KCNK12 FEM1C UXS1 NAPA TGFB3 DOCK3 DLX3 NPR2 UGDH KCTD21 UBAP2L GTF2H5 RAB1A GABPB1 KCNC1 NCKAP1 PPP2R3C CACNG2 DERL1 RAB30 ANKRD28 BDNF ARGLU1 CADM1 PRKCE PBRM1 SSR3 PCMTD1 CAND1 NALCN VPS35 PSKH1 RARA ERI3 RAB39B NSG1 EIF4E BRINP3 SCAMP1 FBXO11 SIN3A UGP2 PRPF6 GRIA1 TSN POLR2H UBA3 DLG3 ANKH PIAS1 KLHL20 HSPA9 INTS14 IGF2BP1 RAB10 PSMD12 RNF121 SRC CNIH3 PTPRK PRPF19 POLR3B SELENOT DYNC1I1 ATP2A2 ZMIZ1 STAG2 PGM5 SMURF2 DCAF12 DDX23 HPCAL4 MAPK10 SNAPIN HOXB6 BRINP1 ARHGAP5 ZDHHC5 LRRTM2 EXOC5 GABBR2 EIF5A2 GABRA2 PUM1 SEPTIN7 RALA AP3M2 TMEM127 NOG APPL1 SLITRK1 KCTD9 RFX3 RAC3 PPTC7 TMEM50B PRKCA CNOT8 USP34 WDR48 SLC4A10 EIF3G RND2 SLC32A1 ACTC1 WDFY2 PLCXD3 SSTR1 CSRP1 UBR5 NR4A2 PHF5A RBM18 TMEM98 VIM KPNA1 RHOV EGR3 AHCYL1 TMEM101 KLHL15 VAT1L PSMD1 SPTBN1 SPG21 DMAP1 VANGL2 CLIC4 KIF2A DLX6 DDX46 FAM199X MEIS2 SERBP1 DDX1 GABARAPL1 UBE2Q1 STMN2 ZNF148 RIMS3 GRIA2 PSMA5 WNT1 CDC73 PGK1 ACTL6A ENC1 GRID2 CHIC2 UGCG GRK2 ANGPT1 CNKSR2 EFNA5 MOB3B ALDOC OSR1 SEC22B NFIX FIGN MORN4 POLR2D EEF1A2 AKT2 KCTD12 CAB39 CSMD3 HMBOX1 RARG KPNA6 ZCCHC24 GLRA2 FEM1B ARK2C NAA40 CACNB3 SMURF1 CLP1 NR6A1 ATAD1 GALNT13 NFYA COPG2 ETV1 PSMA4 NOVA1 BMP7 MAFG CNOT2 PSMC5 SMAD3 UBTF ARIH2 ENOX1 ATG101 ATP6V0D1 PPP2R2A AP2S1 SPSB4 HOMER1 HNRNPH3 ARL1 STRIP1 FOXA2 GFOD1 SRGAP1 TBPL1 MMP16 PPP6C RAP2B ATP6V1B2 GSK3B LRRC3B MAX DCUN1D3 PATZ1 SLC6A1 PDS5A DIP2C CSTF3 CORO2B ATP6V1A USP15 CLTC NKX2-2 GAS2 ACTR1A RHOT1 FAXC FYN TLE1 EFR3B MAEA TLE4 PLS3 FAR1 SMARCD1 TP63 TUSC3 MLST8 DOCK4 ZDHHC21 TAX1BP3 RTCB OTX1 PPP2R5E CALB2 BRPF1 KAT7 STT3A CPSF2 POLR2I XPO6 GRIA4 TAOK1 EVI5L CEPT1 NCALD TANC2 USP24 MSI1 CETN3 MED18 SNX3 ARPC5 PSMB3 SEPHS1 PRADC1 PCBD1 EPHB2 HDAC1 ANO4 SMARCB1 RBBP5 CMIP PAX2 HOXD10 ST8SIA2 TRRAP YWHAH LRRTM3 SYT1 SGF29 PAX5 STX1A BZW2 KCNIP4 DYNC1H1 LHX9 WNT3 STK26 PRKAA1 DHX8 CSTF1 EXT1 NMNAT2 U2SURP TNNI1 DYNC1I2 LIN7C HES1 KCTD10 EIF3E IK GRIK1 ZDHHC15 CASK SRSF3 ACVR1 ITPR1 IPO13 TRPC1 SFRP2 VWC2L IPO9 MED31 AHCYL2 SLC71A1 NEUROD6 MKLN1 CYFIP2 TBC1D22B PURA CSE1L CDH7 KBTBD2 CPNE8 TSSK3 KCND3 KLHL10 GABRB2 HDAC3 CLK3 SMAD5 SEC61A1 TUBG1 GID8 NAPB ACTN2 UPF1 EMC3 RUNX1T1 PRPF38A GPR85 TAF6 TLK1 TRIM23 ARMC8 CLVS2 CTCF C9orf72 RPRD1B COPS4 PUF60 GNAI1 RASGEF1B PIP4K2B POMGNT1 TNNC2 PPME1 CNOT7 ZFAND5 UBE2G2 SAR1B MCRS1 SPSB1 CYTH3 DVL3 ZBTB18 DIP2B USP46 EFTUD2 AGO2 PLAGL2 VPS26B EIF1B ZRANB1 RAB7A MYO1B GALNT18 EDF1 SNW1 TNPO1 DCX LHFPL5 TMEM47 TLN2 SATB2 LRP6 LDB2 DHX40 CACNG4 SCN8A KLHL32 FGF9 MEOX2 RTF1 LPAR4 DRG2 CRABP1 EIF4G2 ASIC4 FERMT2 GRIK3 RDX BTG1 LAMTOR2 FGF16 SAR1A LEPROTL1 SLC25A14 NEK7 CTR9 POLR2F TUBGCP4 RBBP7 ZNF207 ONECUT2 PIP4K2A CACNG3 PLP1 DIPK2A EAF1 PTPN11 RYBP DPF1 CACNG7 ABLIM3 FAM76A YPEL4 PCYT1B TMEM63B TRAPPC6B GALNT1 PTP4A2 DYNLL2 PSMD2 CSNK2A2 TEAD1 CORO1C MAB21L1 SV2A RMND5A WDR82 DERL2 UHMK1 SPRYD3 MYL9 ILK RUVBL2 GNAI2 FUT9 TIAL1 TADA3 POLR3K GRIK2 STK25 ISL1 SNAP25 KDM1A WNT11 RAB33A FBXL20 SEPTIN11 SCAMP5 PAQR3 GOLGA7B TNNC1 AGO1 ACLY NF2 FHL3 HOXB5 DYNLRB2 CDK14 BMPR1B ERC2 TRAPPC4 HPCA DPYSL5 H2AZ2 ASTN2 SIX1 PAK3 CLTA MSN ROMO1 CELF1 NRBP1 NFIB RALGPS2 DLX1 PROX1 MED11 DOCK7 THOC3 CBFB TMEM240 UBE2K POLR2B QRICH1 SEC23A SUPT6H NDST1 PDE6D CDK17 LRRC73 GLYR1 CPEB4 HIPK1 PDCD10 OSBPL6 DDX5 PKNOX2 ABHD2 CAB39L UFD1 DNM2 YWHAB OTP KLHL18 CDK2AP2 ZNF362 GRM2 YEATS4 CNNM2 RAE1 CLASP1 TBC1D13 ARHGAP35 CALB1 RAB9B ATP8A1 KLHDC8B ERLIN2 RBM22 GFPT2 KCNT2 SPPL3 XPO4 MB21D2 CTPS1 SGMS1 KLHL17 SNRNP25 TSPAN12 CIAO2B PDK2 MAP2K6 OAZ2 COPB1 GJD2 LMO1 EMX2 IFT20 NRAS ZNF423 PSMD11 NSF AP3M1 B3GAT1 TM9SF3 TRIM62 NXPH1 FNBP1L SLC25A28 LIN52 TBR1 ERGIC3 KCNJ8 KCNA2 SMG1 DYRK1A NRARP CRYAB PTPRD TENM3 FGFR1OP2 JAZF1 FLOT2 PICALM PSMC1 CSRP3 U2AF2 SATB1 UBTD1 EPHB1 KCNJ6 ZC4H2 ARMH3 MARCHF6 LARGE1 CGGBP1 ST8SIA4 HECTD1 UBE2Z STRAP DENND5A DNAJB5 MIB1 EBAG9 TFAP2B KLHL14 SBNO1 SIRAL1 VPS26A IDH3A GPHN PRRX1 DAZAP1 SIX2 PARVA ESRRG LRRC4C DIRAS2 PPP3CB CFAP20 UBLCP1 GABRA1 ACTR3 CTDSP1 FLOT1 DDB1 RBM14 TRIB2 ATP6V1C1 PPP1CA RNF182 AP1G1 NAA15 OGT KCNMA1 YIPF4 ACVR1B PHB1 MBTD1 GATAD2B PANK3 MYO1D RRM1 EXTL3 QKI SNX17 ARF6 HAPSTR1 TOMM40L PRMT8 NUP93 CDK9 RAB6A NCDN MTPN RNF141 PHYHIP ZDHHC17 HPCAL1 HDAC2 SNRNP40 SP5 PIAS2 G3BP2 BZW1 GRIK4 DCAF7 PPP3CA DR1 SESTD1 WNT5A GRM7 HYPK CPSF7 EXOC6B USP5 ANKRD46 PPARG VPS11 ARL4A SMARCA5 TNPO3 PPP4R3A PAK1 PI4KB MTOR TLK2 CHMP1A ACVR2B MTA2 DOK5 TRA2B SCN3B PAX3 PELI1 KDELR2 PRKAA2 DCTN5 EZH1 SPRYD7 RAB15 POU4F3 ARL3 GLRA3 PDP1 CHMP2A WDR13 CBLN1 PCBP4 KIF5C POLR3A ASB13 IPO7 SRGAP3 DOK4 STUB1 OTUB1 SUPT4H1 MOSMO FGF18 CA10 CTNNB1 PRPF3 PPM1L EPHA7 MLX DNM1 RNF2 RAP2C PRPF4 CCNL1 RUNX2 FAM168A LIN7A LINGO1 KIF1A FRMD5 RAB5A DDX6 FGFR2 NTN1 STX3 CPSF4 VSNL1 ONECUT1 PFKM SMNDC1 DOK6 USP12 PUM2 TRIM3 PFDN6 RAC1 KCNS2 SLC41A1 MSL2 RAB2A GNE VASH2 COPS3 GAN TRPC4AP MAP2K1 MAP1LC3A POLR3H LUC7L3 RORB LMX1B ABCE1 APH1A NCBP1 DPF3 TLE3 GABRG2 PHB2 NRXN1 CPSF3 ARRDC3 NAA20 MTREX MTF2 ARL5B YTHDF2 ARCN1 NLGN3 GAPVD1 GPM6A PAX6 ANAPC16 FGFR1 GNA11 EBF2 WNT7A YY1 LHFPL4 KIF3B DES CUL3 ASF1A LDB1 RASL10B PRPF8 SHOC2 VEZF1 PCDH17 RPS6KA3 CSK MOB3C GNPNAT1 NKIRAS2 ELAVL2 PRPSAP1 UCK2 SF3B1 SMAD1 CNOT6L AGO4 NR2E1 CDC42SE2 PTN KCNA4 ZMAT2 PPP1CB THOC7 JAKMIP2 SLC6A7 CPLX2 ERGIC1 CCNY TMEM170B ZFP36L1 CLCN3 TAGLN3 INTS3 SRSF1 STXBP6 KCNJ3 MPPED2 MACO1 LAMTOR3 ANAPC7 CREB1 ATG3 AKT3 COPA KPNA3 CNEP1R1 BTRC GLRA1 SOX10 LHX1 COPS7B PFDN1 GRID1 TMEM33 SPTAN1 PAFAH1B2 ABI1 TRPC7 ASB7 XPO7 ZBTB20 CACNA2D3 ARL5A MAPRE3 YPEL2 KCNJ2 CABP7 TAF13 SNX2 AAMP ACVR2A ARMC1 IMP4 PSMA3 YPEL1 CDC40 NRXN3 CSDE1 PRKCI METAP1 DUSP6 RAB8B JMJD6 SEPTIN8 KPNB1 KCTD6 GOLGA7 TBL1XR1 PAF1 ADGRB3 PTBP2 FST ATP2B1 PAX9 SHOX2 SCAI PSMD6 GFPT1 ATXN7L3 RXRG PRKCB RNF166 TIMP2 IPO5 GNAI3 TMEFF2 RDH10 WNT6 SNX27 USP22 RAP2A SF3A1 RAB3A FAM78B GRIN2B TLE5 BTBD1 RAB35 NR2C2 DHX15 SMC3 FBXL7 CELF3 EIF3L HRAS SF3A3 AP1M1 BTK PPP2R5A SUFU CDK5R1 RGS8 PLPP4 STAT3 TLN1 PSMC2 DDX41 FXR1 FAF2 CA8 TRAPPC3 DAD1 MPPED1 GPM6B KCTD7 MAP2K5 CNOT1 CHMP2B PPFIA2 RNF20 MAPK1 BMPR1A RAB40C RANBP10 NFIA EIF4H FZD2 MAD2L2 MIOS GPAT4 TRNAU1AP PIK3C3 EED EIF3D ENO2 ACTA2 KIFAP3 SLCO3A1 DCAF1 CKS2 LAPTM4A RUVBL1 CUL5 PTCHD1 ILF2 KPNA4 ASTN1 DNAJC5 ZDHHC9 GUCY1B1 NR2F1 SF3B3 TMEM198 ATP9A EPHA4 HAND2 GJB1 KLHL2 KLHL24 ELAVL1 CFL2 GABARAPL2

Column: mmc8.xlsx-Sequence_conserved-Unnamed_3
Genes (998): ZC4H2 DCTN5 YEATS4 PTPN11 GTF2H1 TP63 FEM1C HEY2 ILF2 BZW1 COPA POU2F1 CDC20 TSPAN12 CSNK1G1 NFIA NEK7 MPPED2 KLHDC10 TMEM198 BARHL1 ATP6V1B2 GSC RCBTB1 KDM2A SST SNAP25 KLHL32 NR2F6 EXT1 ACTR8 PLAGL2 TRAPPC4 TRAPPC6B MAP2K1 SBDS TLE1 ISL1 CDK19 AP1B1 SRSF1 BRINP3 CTPS1 ARL4A TRPC5 MID1 TAOK1 RNF38 ATAD1 CHPF2 TNKS2 YWHAH HNRNPU NCBP1 MANEAL AGO4 ABHD2 PNISR CCNL1 CFL2 EEF1A2 USP46 OGT PLEKHF2 TAC1 HPCAL4 PALS1 KPNA1 CACNG2 ZBTB26 RALGPS2 PCMTD1 EIF3E PGGT1B FBXL7 HNRNPD ITPR1 GFPT1 CIAO2B TMEM117 RNGTT EIF5A2 ARHGAP42 GLRB FAXC UBLCP1 KCTD9 HSPA9 KAT7 MED30 ADGRB3 RUNX2 SIN3A GABARAPL1 FERMT2 SRSF3 TADA2A CPSF2 KHDRBS1 LHX9 ABI1 MAD2L1 TFAP2A MID2 DPYSL3 IDE EDF1 RAB9A SNX3 SAR1B UBR5 EPHB2 POLR2E CHMP2A NRF1 CA8 PTCHD1 RRM1 DYRK2 DHX40 HOXB5 XPO7 OTP TOMM40L ZDHHC5 CKS2 PPP2R5A INO80 SESN3 ZCCHC24 RALA TBL1XR1 POU4F3 INTS3 SHOC2 BNIP2 SAMD8 SCN8A DAD1 ZRANB1 GNE PPP4R3A PRPF38A RGP1 KDM1A CPNE8 ARPC3 PCBD1 SPON1 PFDN6 GABRG2 STT3B RAB33A TIAL1 DDX23 LEPROTL1 GPM6A CALB1 ZBTB43 VPS39 KLHL20 AP1G1 SOX5 POLR3K GNB4 HAPSTR1 PSMC3 TMEM50B SHOX2 PSMD11 STAG2 PPM1L MINDY3 BCL11A RPE65 PSMD1 NR4A2 HMBOX1 PURA GLRA1 EML6 PDAP1 PGM5 PPP2R2A GUCY1B1 CRY1 MTOR PPIP5K2 CISD2 POMGNT1 PPP3CB NR6A1 FAF2 FYN KHDRBS2 SOX6 EHD4 GALNT1 PRRX1 DIRAS2 RNF20 DOCK3 KIF5B DVL3 GGNBP2 CDC16 KCNIP4 SAR1A CPSF7 USP24 ZBTB18 CLK4 ZBTB20 LRRC3B TMEM39A KAT2A RAB30 BMPR1B ACTL6A ATP6V0B LZIC KCTD10 SSR2 KPNA3 KCND3 RPRM ARIH2 POLR2D PPME1 MMP16 ZNF618 U2AF2 CDH10 DLX1 KIRREL1 RASSF8 ASF1A ARMC8 DOCK7 MVB12B GNAI3 TLN2 EPHB1 PSMB2 TNPO3 DCTN1 CPSF3 ABHD13 GTF2A1 KLHL18 PIP4K2B WNT1 FOXG1 KLHL28 SMNDC1 PPTC7 ELMO2 SMG1 RANBP9 FSTL1 MOB3B PPP1R8 DYNC1I1 CREB1 MNAT1 CBLN4 BMP4 ASIC1 PDE6D PPP6C TANC2 POLR3A ZMAT2 ETV6 MYO1B EIF3G TLE4 RAF1 TTC13 MOSMO SESTD1 POLR2B MEX3A LGI1 PPARG TIA1 KLF7 FOXA2 CRYBB2 CFAP20 GLTP CDC42BPA EGLN3 DHX30 WNT7A FAM76B GIT1 KCNJ8 STRIP1 PSMC2 RAP2C CSTF1 RAB39A OSBPL6 DIP2B TMEM185A RAB39B SSR3 LRP6 ZMIZ1 KCNJ6 SOX9 HOXD10 GADD45B TIMP3 HDAC3 LRRC73 FAM78B SERBP1 TNKS LRRC7 MAB21L1 RANBP10 CNOT7 GRIA2 NAA15 PIP4P2 ARCN1 PHF21A DYRK1A STRIP2 TRPC4AP ARFGEF1 MSN TUSC3 UPF1 NFYA GRM7 CUL2 CLCN4 WNT3 YPEL4 TFAP2B HERC1 KLF12 NDST4 UCK2 GALNT18 EED ACVR2A TEAD1 PFDN1 ZMYND11 SRI RAD51 RSRC2 TMEM127 INTS6 S100A10 CAB39 FRMD5 PLCXD3 DPF1 SPOPL UGP2 C9orf78 FBXW7 PSMD7 FEM1B UBQLN4 ING2 STK3 ING3 SEPTIN7 HAND2 KCNA2 RAP2A OTUB1 WDR13 LINGO1 PI15 POLR3B TMEM98 MAP1LC3A CXXC4 ATP6V1A TNMD SATB2 CLIC4 SPSB1 PAX3 PRKAA1 S100A4 CDK5R1 KLHL15 COPS4 CREBRF ZNF148 LPAR1 CHIC2 HDAC2 SV2A LRRTM3 GFOD1 HPCAL1 GLYR1 TRIM8 SLITRK1 STRN PRPF4 HIPK1 RMND5A KIF3B CDH7 DDX46 PHYHIP TRIM62 CTCF SCAI KLHL10 GLRA2 NKIRAS2 RUNX1T1 GOLGA7 DCX TRNAU1AP RFX3 RAC3 SRP19 DNAJB5 GAPVD1 RNF2 KCTD4 SIAH2 PPP2R5E SBNO1 KCNK12 LUC7L3 NBEA MSL2 SGCE ATP8B2 NEUROD6 GNAI2 CNNM2 SIX1 DERL2 GAN TRPC3 FBXO11 PHB1 SUDS3 CLK3 FNBP1L CACNB3 FOSB RASGRF1 LRRC4C KPNB1 GJD2 DLX3 METAP1 RBM26 FLOT1 MAPK1 NRARP KCNC1 AP1M1 TENM1 ARHGAP35 LDB1 PKNOX2 TMEM39B SEC11A ATP2B1 WNT5A SNW1 KPNA4 ARRDC3 DYM PSMD4 RDH10 PAX2 ANO4 PRKCE IGF1R APH1A CBLN1 TMEM263 TRRAP CSE1L ATP6V1C1 KLHL5 FUT9 EFTUD2 NXPH1 HIF1AN PHF6 MED31 JAZF1 DDX6 MOB3C PLK2 EFNA5 PDS5B SRC ERGIC3 USP48 KSR2 RUVBL2 SMARCA4 HOMER1 CORO2B GRIK4 AHCYL1 PDS5A PSMC1 FXR1 AKTIP GRM2 RUNX1 UNK RYR2 ACTC1 DAAM1 RBM39 KBTBD2 LMX1B MSANTD4 EBF2 CDH2 CLTC TGFB2 CASK POLR2C MIB1 ELAVL2 ATP8A1 MARCHF6 TLN1 PANK3 KIF3A EPHA7 NDEL1 ABCG4 EMC3 HNRNPA0 ABCF3 MCRS1 ZNF521 NAB2 MARK2 TAGLN PHB2 RABGAP1 ANKRD46 NTN1 FAM199X ATXN7L3 UHMK1 DR1 STK40 DUSP14 PLPPR4 ROMO1 RTF1 ELP3 SPRED2 CNKSR2 PIAS3 PIM1 SLC9A8 ENC1 BDNF EHD2 PROX1 PTPRD YTHDF2 TAFA2 SF3B1 NRBP1 RAB9B POLR2F BRPF1 MTF2 KLHL24 MAU2 PELI1 KCTD6 AGFG1 SLC25A28 GTPBP2 SFRP2 PICALM SLC41A1 UBE2Z FBXO8 EXOC6B PRADC1 TLK2 TMEM63B PSMD3 RAB3A RAB40C LHFPL4 LRRTM1 MED18 AGO2 ATG101 TBC1D9 TBC1D22B HMG20A EXOC5 GGPS1 TSN MPP2 LHFPL5 CDC73 BRINP1 MEIS2 FGF10 GATAD2B SLC8A2 TMEM168 ZNF821 JDP2 CHMP2B KLHL11 STK38L NFIB RAD21 PUM1 CSTF3 GNAI1 TENM3 MAP4K4 CA10 METTL9 CMIP ST8SIA2 GNPNAT1 ANKRD13B CELF1 BABAM2 BTBD3 MEX3B CLP1 DYNLL2 IGF2BP1 KCNMB4 U2SURP KCNS2 PRKCB PRPF19 ONECUT1 CCNY MAP2K4 RIMKLB ALDOC WNT8B HYPK PITX1 CSDE1 MBTD1 PELI2 ARMH3 GRIK1 NLGN3 SMURF2 TCF21 AP3M1 RORB MAFG EIF1B PIAS1 MB21D2 GABRA2 DIPK1A RNF122 RASL10B FBN2 CACNA2D3 PAX6 TRPC1 CCDC6 WNT11 NR2E1 RAE1 GABPA EIF4G2 FRS2 VANGL2 PAF1 CUL5 VASH2 SEC63 CGGBP1 NRXN1 WASHC5 ASB8 PPFIA2 GRIN2B RARA KCNIP2 KDELR2 XPOT VSNL1 HES1 AHCYL2 RXRG ARMC1 TLE3 PCDH17 C9orf72 PHF14 EVI5L PSMA4 CLVS2 EGR3 DYNC1H1 MAPK14 GRIA1 MEOX2 ZFAND5 CORO1C RBMS3 TMEM170B LIN7A MACO1 TADA3 ARL5B VWC2L RALB NSG1 PTDSS1 BMPR1A ENO2 HNRNPH3 FGFR1 MLST8 DAZAP1 MTREX RGS7BP TRAPPC3 TADA1 DMAP1 POLR2I PRKCA CDH11 PDCD10 HOXB9 LRATD1 UGDH KCNJ3 DCUN1D5 COPB1 DPP8 CDH8 NR2C2 GMEB1 DCAF12 CACNA2D1 BTG1 CACNG3 FKBP1B CPLX3 SMARCD1 KCNT2 DSTN USP12 TCF12 TBC1D20 GJA1 THOC5 OGA BCAS3 MSL1 ATG3 FAM76A KLHL14 USP14 MBNL1 VPS26A RUVBL1 IFT20 SLC6A1 GRIK2 CCT5 ATP2A2 DIPK2A NRAS RHOT1 AP2S1 EPC2 RBBP7 DDX5 CCT7 BICD1 ACVR1 ARF6 CCNJ SEC22B PI4KB COPS7B SMAD5 VPS45 AP3M2 NMNAT2 PPP2R3C LHX1 DNAJC7 PCGF5 HOOK3 LAMTOR2 ACTA2 CDK9 RDX GPHN FIGN PSMC5 LMX1A CSMD3 TUBGCP4 HPCA SLC32A1 PBRM1 FBXO3 KCTD21 NKIRAS1 AEBP2 SRGAP1 DDB1 CDK14 RICTOR MBLAC2 ARPC5 RTCB NCKAP1 PHF5A ATP1A1 PRKAA2 MIOS METTL3 SEPTIN11 MAPK10 MCU NIPA2 RYBP JAKMIP2 TFDP2 TLK1 PCNA PCSK2 SMC3 MYL9 PAIP2 PRPF8 YAF2 CACNG7 CAB39L PAFAH1B2 SMARCE1 CYFIP2 GABRB2 RBM18 SPPL3 CAPRIN1 OTX1 TBC1D19 CHST11 NALCN MED23 PCYT1B MAPKAP1 IPO5 ARPC5L NPEPPS EMX2 DIRAS1 TMEM101 DRG2 SEC23A PCBP4 TLE5 KCNV1 DMC1 IPO13 SOBP C2CD5 KCNH5 ACTR3 CTDSP1 STK26 SMAD1 SEC61A1 SF3B3 DIP2C BTK MEAF6 HEY1 ATF2 TRIB2 ADGRL2 FGF16 FGFR1OP2 KIF5C DUSP6 S100A1 GRID1 DERL1 TMEM47 EPHA4 ATP6V0D1 RFC3 ACLY GMPS CTNNB1 PLEKHD1 UCHL5 ZDHHC21 PRCC ARHGAP5 CSRP2 SPTBN1 RCOR3 TRA2B CDH20 ANKRD28 CLK2 TBX20 PDK3 TBR1 GAD1 KDM5A SMARCB1 ZNF423 VPS50 YPEL2 SNX17 ANAPC7 RBM14 ABI2 CSNK2A2 PUM2 CAND1 KIFAP3 NAPB CDK2AP2 SIX2 ELMOD1 PSMD6 IKZF5 ZNF711 TRPC7 XPO6 INTS13 KCNJ2 VPS11 LHX8 KIF2A PIANP TAX1BP3 DCAF7 C1QL4 PDK2 IPO7 YPEL1 FZD4 PSMD12 MAD2L2 RAP2B ISL2 ATP9A BRAF EFR3B USP13 CABP7 KPNA6 ARL5A ESRRG G3BP2 TNPO1 DPYSL5 NOG KLHL2 PSKH1 CADM1 HIKESHI DHX15 SOX10 PRPF40A VCL CRABP1 RASAL2 CDC40 KCNMA1 ADRA1B GRB14
